Gene lists read by software from the paper's tables and supplementary files (Rummagene). Names were converted to human gene symbols, whatever the organism studied; row order is not kept.

Genes (39): IFNAR2 IFNB1 CSF2 EPOR CRLF2 IFNA2 IFNA1 CCND2 CSH1 IFNA6 CSF2RB CNTFR CTF1 IFNA5 CSF3 IFNA8 GH1 GRB2 GHR CREBBP IFNA13 CLCF1 IFNA10 GH2 IFNA17 CCND3 IFNA21 CISH EPO IFNE IFNAR1 IFNA16 IFNA4 IFNA14 CSF2RA CSF3R IFNA7 CNTF EP300
Column: 41598_2025_29823_MOESM2_ESM.pdf-0-CCND1

Genes (39): IL11RA STAM STAT2 STAT5A IL12B IL15RA IL21R SOS2 STAT5B SPRY2 SOS1 IL19 SOCS7 IL20RA SPRED2 STAT3 SPRED1 IL13 IL15 IL13RA2 IL12RB2 IL2 IL12RB1 SPRY4 SPRY3 STAM2 STAT4 STAT6 IL20RB IL10RB TPO IL11 STAT1 SPRY1 SOCS5 IL13RA1 IL12A IL20 IL21
Column: 41598_2025_29823_MOESM2_ESM.pdf-0-IL10RA

Genes (39): IL9R PIK3CA MYC IRF9 IL6 PIK3CD LEP IL2RG MPL OSMR JAK3 IL4R IL5 PIK3R3 PIAS4 OSM PIAS2 LIF IL3 IL7 PIK3R5 IL3RA IL4 PIK3R2 IL7R LEPR JAK2 IL2RB PIAS3 PIK3R1 IL9 JAK1 IL6R LIFR IL5RA PIAS1 PIK3CB IL6ST PIK3CG
Column: 41598_2025_29823_MOESM2_ESM.pdf-0-IL2RA

Paper: PMC12769657
